Paper: PMC8325821
Source: Rummagene, which extracts columns of genes from supplementary tables. Genes are given as human symbols even where the study used another organism, and not in the table's order.

Column: 12967_2021_3000_MOESM1_ESM.docx-1-Gene_names; 12967_2021_Article_3000.nxml--Gene_names
Caption: correlated gene screening. GSE30528, GSE30529 and GSE33744 were used for expression-level validation of the **1**  Additional file 1: Table S1. Detailed information of the included microarray datasets. Table S2. Correlation coefficient and gene function of 15 intersected genes
Genes (13): B3GALT2, AEBP1, CDH6, LUM, PTN, MS4A4A, RASSF9, HSD17B2, NELL1, TREM1, CDH10, PRKAR2B, USP46
